Source: Rummagene, which extracts columns of genes from supplementary tables. Genes are given as human symbols even where the study used another organism, and not in the table's order.

Genes (29): CPT1A, SLC27A5, NFYA, ALDH3B1, STAT3, B3GNT4, GAL3ST1, SOAT1, LPAR2, MTMR7, HADHA, SLC27A6, AGK, PON1, CYP51A1, MBOAT2, GDE1, ARSD, TSPOAP1, ACAA1, ACAT1, A4GALT, PEMT, ACSM3, EPHX2, CYP2D6, ST6GALNAC4, NDUFAB1, SRD5A3
Column: TCA-16-e70020-s012.xlsx-Sheet1-Unnamed_2

Genes (31): LSS, GDE1, OSBPL5, ACOT8, ACAA2, SLC27A1, HEXB, PLPPR2, SLC27A4, CHUK, CYP2E1, PNPLA6, PLA2G15, AACS, AKR1C4, STARD3NL, DECR1, SGPP2, CYP2J2, ARSD, B3GALT5, GPAM, B3GNT2, SPHK2, ACSM3, ALOX5, MSMO1, CPT1C, ST6GALNAC3, CYP51A1, ACADVL
Column: TCA-16-e70020-s012.xlsx-Sheet1-Unnamed_3

Genes (33): PON1, PTPN11, HEXB, HADHA, CYP3A5, ACADS, OXCT1, LIPG, GALC, SORBS1, MTMR7, ST6GALNAC6, DPEP1, ACADVL, AGK, ST3GAL6, PLPPR5, ABCD1, CYP4B1, GLB1, PLPP1, GLA, GPD1, SQLE, CREBBP, ALOX5, ACSS3, AGPAT4, IDI1, LCN9, GDPD3, ACADL, AKR1B1
Column: TCA-16-e70020-s012.xlsx-Sheet1-Unnamed_4

Genes (32): HSD3B2, FDFT1, MLYCD, NDUFAB1, MBTPS2, HADHA, ARSF, ALDH1B1, PNPLA7, PLPPR4, DGAT2, GPD1L, ACADL, PIK3C2A, LCN1, TBXAS1, B4GALNT1, HMGCL, CYP4A22, ALDH3A2, ACSS3, CYP4A11, PPARGC1A, DGKZ, CROT, TSPOAP1, FUT9, ACADM, HSD17B2, GALC, B4GALT1, EBP
Column: TCA-16-e70020-s012.xlsx-Sheet1-Unnamed_5

Genes (34): ACADSB, ACER3, ACSM3, PTGS2, CYP51A1, PLA2G10, ELOVL5, S1PR4, HSD17B14, SGMS2, CYP4A11, HMGCS2, ST3GAL2, HMGCL, CYP4F11, GLB1, CTSA, B3GNT5, ARSF, ACOT7, ACOT8, NPY, DGKE, MECR, CYP2J2, SLC27A4, HADHB, OSBPL5, NFYC, EHHADH, LPGAT1, UGT2B28, SQLE, GDPD1
Column: TCA-16-e70020-s012.xlsx-Sheet1-Unnamed_6

Genes (34): GPAM, GGT1, HMGCS2, GDPD5, HSD17B4, CYP4F22, GBA1, STARD3NL, ST6GALNAC5, GBA2, HMGCLL1, ACADM, ECI1, SLC44A1, PTGS1, HSD3B1, GBGT1, DHCR7, ACADL, LCN15, TNF, ALOX5, DGKD, FUT9, SC5D, ACOX1, TSPO, MCAT, SPTLC1, AGPAT4, PLPPR3, IDI1, CREBBP, SPHK2
Column: TCA-16-e70020-s012.xlsx-Sheet1-Unnamed_7

Genes (34): DGKH, CYP4F2, GGT5, ALDH2, SLC33A1, LHB, CYP27B1, DECR1, APOA2, SPHK2, ST3GAL1, LCN12, TSPOAP1, ENPP6, CHAT, FUT7, ACADS, ACSL1, CTSA, BDH1, MBOAT2, ARSA, COMT, MVK, SREBF1, SLC2A4, DPEP1, MBTPS2, HMGCLL1, PNPLA6, PLPPR1, PLA2G3, ACOX1, CERS4
Column: TCA-16-e70020-s012.xlsx-Sheet1-Unnamed_8

Genes (32): AKR1C3, SULT2B1, TBXAS1, HSD17B1, ACOT4, BDH2, PI4K2B, FUT2, ALDH3A2, CD36, S1PR1, HMGCS1, NR1H4, ACADM, BDH1, PLPP1, SPTLC2, DHCR24, FUT6, NEU2, ST3GAL5, ACAD10, GGT1, MBOAT1, ECHS1, APOD, CYP4F12, MBOAT7, CERK, CSNK2A2, ACACB, PON1
Column: TCA-16-e70020-s012.xlsx-Sheet1-Unnamed_9

Genes (31): ECI2, MGLL, PTGIS, PLPP3, POMC, CHAT, ST3GAL2, CROT, FUT5, STS, HADHB, CYP3A4, MIX23, BDH2, HMGCR, ACAA1, CYP4A11, ACOT13, FADS2, CYP24A1, CYP4F8, VAPA, LPAR3, HSD17B7, INPP4A, GBA2, FUT1, ABCC1, GK, FDFT1, SLC2A1
Column: TCA-16-e70020-s012.xlsx-Sheet1-Unnamed_10

Genes (31): CYP46A1, MTOR, S1PR5, ACAT2, FUT4, HADH, FA2H, NEU1, ST3GAL1, DHCR24, APOA1, PLD1, ACOT6, CYP4F3, HEXB, OXCT2, CYP7A1, MSMO1, ELOVL1, ABCB4, PCCB, ALDH3A2, ALOX12B, LPCAT1, CPT2, PON3, SMARCD3, PIK3CB, GLA, HSD11B1, DGAT2
Column: TCA-16-e70020-s012.xlsx-Sheet1-Unnamed_11

Genes (29): GDE1, ADIPOR2, HEXB, CYP4F2, FUT3, ACER2, CYP11A1, LPAR5, PLEKHA5, MSMO1, SRD5A3, CYP4A11, SMPD3, CYP7A1, NCOA1, PRKD2, ACSL4, ACADL, PON2, FDFT1, ACAT2, NAGA, DECR2, PTDSS1, GK2, ACSM6, ACER3, ACADVL, STARD7
Column: TCA-16-e70020-s012.xlsx-Sheet1-Unnamed_12

Genes (26): HADHA, DECR1, CYP2C18, SPTLC1, PRKAG2, FUT2, ACHE, ACAT1, OSBP, HSD17B7, GLA, SLC27A1, SC5D, HSD17B3, NFYC, MECR, CYP2B6, ST8SIA1, DGAT2, ASAH1, PTGR1, SCD, UGCG, ALDH3A2, LPAR1, AKR1C3
Column: TCA-16-e70020-s012.xlsx-Sheet1-Unnamed_13

Genes (28): ACADVL, SEC23A, LBR, MTMR1, ACSL6, PTGDS, ACADM, CERT1, ARSB, DEGS2, LIPA, HSD11B2, CPNE3, SCD, ALDH7A1, B3GALT4, FUT1, ECH1, S1PR3, PTGES2, STARD3, CYP2F1, AGK, ACAA2, PLA2G3, CERS4, B3GALNT1, IDI1
Column: TCA-16-e70020-s012.xlsx-Sheet1-Unnamed_14

Genes (27): CYP8B1, ARSA, ECI1, AGK, ALOX15B, SULT1E1, PRKD3, NEU2, EBP, HADH, ALDH3B1, ALOX12, CEL, ST8SIA5, CYP2A13, S1PR2, PTGS2, DGKZ, OSBPL3, TBL1X, HEXA, CGA, ACOT2, B4GAT1, POMC, DDHD2, PLA2G10
Column: TCA-16-e70020-s012.xlsx-Sheet1-Unnamed_15

Genes (26): SQLE, GCNT2, ETNK1, ALOX15, TKFC, FDX1, CYP2A7, ELOVL5, SREBF1, TM7SF2, HADHB, ESYT2, KDSR, UCP1, ACADS, ACHE, HSD11B1, MAPK9, PTGES3, ARSD, SPHK1, CERK, HEXA, NSDHL, HACD3, SLC44A1
Column: TCA-16-e70020-s012.xlsx-Sheet1-Unnamed_16

Genes (24): IDI2, PGS1, JMJD7-PLA2G4B, FABP1, SPTLC2, SGPL1, CHAT, B3GNT3, HSD17B2, MAPK10, ACACB, DBI, ABCB11, KPNB1, SUMF2, LTA4H, DGKE, AGPAT3, ACOT9, ORMDL2, CYP19A1, NSDHL, PNPLA4, HADHA
Column: TCA-16-e70020-s012.xlsx-Sheet1-Unnamed_17

Genes (24): ACACB, VAPA, AWAT2, B4GALNT1, NR1H3, CSNK2A2, PRKCQ, MED24, LPCAT2, PLA2G6, HSD17B3, MCEE, CYP4A22, VAPB, HADHA, NEU3, CYP11A1, SOAT2, FABP2, SC5D, B3GALT5, TM7SF2, PLA2G4A, DGKD
Column: TCA-16-e70020-s012.xlsx-Sheet1-Unnamed_18

Genes (23): AGPAT4, FAAH, ADH7, STS, MVK, PLA2G2E, STARD3NL, RXRB, SMPD4, MGLL, SGPP1, ACSL6, PCYT1A, CYP21A2, HADH, ACOX3, GGPS1, ABO, SMPD2, SRD5A1, ECHS1, OSBPL6, CRLS1
Column: TCA-16-e70020-s012.xlsx-Sheet1-Unnamed_19

Genes (23): PLA2G10, STAR, HMGCS1, AKR1B1, HIBCH, FDFT1, B4GALT3, ADH6, ME1, PITPNM2, GLA, LSS, PTGS1, SMPD4, HSD17B1, RXRG, ORMDL1, DGKH, HADHB, SGMS1, ABHD5, PLD1, EPHX2
Column: TCA-16-e70020-s012.xlsx-Sheet1-Unnamed_20

Genes (23): LRP2, CYP17A1, GLTP, HMGCR, MMP1, FDPS, PLA2G2A, ACER3, HADH, SMPD3, CRAT, JMJD7-PLA2G4B, CYP19A1, PIK3C3, OSBPL8, B4GALT2, PIK3C2A, PNLIPRP2, HMGCL, ALDH3B2, PTGIS, ACSL6, IKBKB
Column: TCA-16-e70020-s012.xlsx-Sheet1-Unnamed_21

Genes (23): SYNJ2, CSNK1G2, ACOT7, HSD17B12, HSD17B11, PNLIPRP1, PLA2G4A, ESYT1, PCTP, CHPT1, PMVK, CYP17A1, PITPNM3, SMARCD3, MBTPS2, CERK, FA2H, SEC24A, GK, PRKAG3, ST3GAL4, ALOX5AP, ADH1B
Column: TCA-16-e70020-s012.xlsx-Sheet1-Unnamed_22

Genes (23): PLA2G5, SCAP, CERS5, SLC27A5, B4GALT4, MVD, GK2, NR1H4, PNLIP, CYP2J2, CYP11B1, SCD, PLA2G3, RXRA, ASAH1, MBOAT1, SMPD2, IDH1, MMUT, STARD7, ADH1C, CYP11B2, ARSG
Column: TCA-16-e70020-s012.xlsx-Sheet1-Unnamed_23

Genes (23): PLPP2, ELOVL5, MMAA, GPAM, PTGS2, CYP11B1, CHKB, PLA2G6, ME1, ENPP7, ADH4, ST3GAL3, TECR, SLCO1A2, APOA5, TNFRSF1B, CYP1B1, FDXR, DHCR7, SUMF1, PRKD2, HADHA, DGAT1
Column: TCA-16-e70020-s012.xlsx-Sheet1-Unnamed_24

Genes (23): CERS2, MGLL, STARD4, PLA2G2E, OSBP, NCOA1, DEGS1, ALOX5, RXRB, ADIPOR1, GLYCTK, PNPLA3, NFYB, DBI, ARV1, CYP2C9, ECHS1, UGCG, B3GALT2, CPNE3, HSD17B6, PLA2G12B, GGT5
Column: TCA-16-e70020-s012.xlsx-Sheet1-Unnamed_25

Genes (23): ARSL, DPEP1, THEM4, ADH5, RXRG, PTGS1, MLYCD, CERT1, B3GALT1, AKT1, STARD6, DEGS1, CYP2C8, SGPP1, LPL, AKR1B1, GGT1, ABHD4, DDHD2, PLA2G10, PLPP6, HSD17B7, INSIG2
Column: TCA-16-e70020-s012.xlsx-Sheet1-Unnamed_26

Genes (22): AGPS, ESYT3, PLA2G4B, MTMR2, PCBD1, MED1, ACOT11, DDHD1, AKT2, ALDH9A1, PLTP, ALDH1B1, CERS3, PTGR2, HSD17B2, LPCAT3, ST8SIA1, NEU4, SLC25A1, ARSB, HSD11B2, UGT2B11
Column: TCA-16-e70020-s012.xlsx-Sheet1-Unnamed_27

Genes (21): DGKQ, PLA2G2A, CYP24A1, HSD17B14, UGT2A3, NEU2, SAMD8, PLA2G2F, GLA, CPNE6, HELZ2, MCAT, CYP1A1, RETSAT, ACHE, PDPK1, NEU3, ACSF2, CYP11B2, ALDH3A2, TNFRSF1A
Column: TCA-16-e70020-s012.xlsx-Sheet1-Unnamed_28

Genes (21): ALDH2, RAN, PLPP3, CYP1A2, ETNK2, ACAA2, UGT1A4, ACER1, PGS1, GLB1L, ALOX12, JAK2, OSBPL5, HSD17B11, CSNK2A1, RXRA, S100A10, PRKD3, ACSL5, SCD, SLC25A17
Column: TCA-16-e70020-s012.xlsx-Sheet1-Unnamed_29

Genes (21): ACOT8, ILK, HSD3B7, TGS1, ADH1A, ARSK, HSD3B1, CDS2, PLPP1, CYP2C9, ALAS1, DPEP3, DGKB, CYP3A7, SGPP2, LEPR, ESYT2, ECI1, LPCAT2, PLA2G4A, SUCLG1
Column: TCA-16-e70020-s012.xlsx-Sheet1-Unnamed_30

Genes (21): CRLS1, APOC3, LPIN2, KDSR, ACOT12, PPM1L, SMPD1, VNN1, UGT1A1, CYP4B1, ASAH1, AKT3, SEC24B, EHHADH, PLA2G5, HSD3B2, TSPO, GPX7, DGKG, ABCD1, NR1H3
Column: TCA-16-e70020-s012.xlsx-Sheet1-Unnamed_31

Genes (20): UGT1A3, NCOA2, PITPNM2, AKR1A1, B3GALNT1, SGMS2, GPX6, GCDH, MLYCD, PLA2G12B, AKR1B15, PTGES2, PLPP2, EHHADH, ORMDL2, LGMN, ACSM6, CPT1B, ACOX2, AGPAT4
Column: TCA-16-e70020-s012.xlsx-Sheet1-Unnamed_32

Genes (21): MBTPS1, VAPB, DGKA, UGT1A10, SMPD1, CYP2C19, ALDH7A1, PCCA, PLA2G4B, PCYT1B, SLC10A1, ABCC1, CYP21A2, LEP, PNPLA6, GLB1, SPTSSA, ALDH9A1, PTGES, ACOX3, OSBPL8
Column: TCA-16-e70020-s012.xlsx-Sheet1-Unnamed_33

Genes (21): FDX2, B4GALT6, PLPP3, PLA2G15, CYP27A1, PITPNM3, HADHB, CYP2U1, SGPP1, UGT8, CYP46A1, ACSBG1, ACOX3, PTDSS2, UGT1A8, CYP2C8, SEC23A, SGPL1, ACBD7, ACACB, CARM1
Column: TCA-16-e70020-s012.xlsx-Sheet1-Unnamed_34

Genes (21): SPTLC2, PI4K2B, ORMDL1, UGT1A7, TM7SF2, PLA2G3, ECHS1, PRXL2B, ACOT8, CDIPT, DECR1, SRD5A2, GBA1, LIPC, ACOT1, ACER1, OLR1, PLA2G2F, CBR1, ACSL1, NFKB1
Column: TCA-16-e70020-s012.xlsx-Sheet1-Unnamed_35

Genes (20): DEGS2, TBL1X, ACAA1, CBR1, CPT2, PCYT2, PLD3, ARSJ, PON3, NFKBIB, THEM5, ACADS, SBF1, UGT1A6, SUMF2, CYP2B6, SPTLC1, DGKI, INPP4A, SEC24D
Column: TCA-16-e70020-s012.xlsx-Sheet1-Unnamed_36

Genes (20): CA2, MED17, ACAA1, PLA2G4C, CHKB, CPT2, CBR3, SMPD3, CDS1, NFKBIA, UBE2I, LCLAT1, SAR1B, UGT1A5, ALDH3B2, ORMDL3, PON2, ACBD6, ALOX15, ENPP7
Column: TCA-16-e70020-s012.xlsx-Sheet1-Unnamed_37

Genes (19): CERS6, CSNK1G2, GPAT3, ACAD11, HSD17B8, PTPMT1, AGPAT3, KDSR, CPT1B, HSD17B10, CYP4A22, CYP2U1, PRKAG2, GGPS1, SQLE, NFKBIE, MTMR3, HEXB, ARSI
Column: TCA-16-e70020-s012.xlsx-Sheet1-Unnamed_38

Genes (19): LSS, ALDH1A1, PLA2G1B, AKR1C2, ASAH2, UGT8, B4GALNT1, PNPLA3, IKBKG, MGLL, AGPAT4, PIK3CB, ACOX1, MAPKAPK2, ANGPTL4, LHB, PITPNM1, SPTLC3, PTGR1
Column: TCA-16-e70020-s012.xlsx-Sheet1-Unnamed_39

Genes (19): SMPD2, ACADVL, FDPS, PLEKHA5, ASAH2, GPAT4, CHKA, MAPK8, LTA4H, PIAS4, GM2A, PGS1, ABHD4, ECI2, AKR1C1, SLC27A2, HPGDS, PTGDS, SPHK1
Column: TCA-16-e70020-s012.xlsx-Sheet1-Unnamed_40

Genes (18): DDHD1, CHPT1, MSMO1, PHYH, PSAP, CPT1A, ACER2, LYPLA1, CYP1A1, HSD17B4, ALDH9A1, PMVK, ECI1, PTGES, CUBN, SMPD4, LPL, HPGD
Column: TCA-16-e70020-s012.xlsx-Sheet1-Unnamed_41

Genes (18): ALDH3A2, KPNB1, FABP1, PCK2, GPX5, ACSL3, CYP1B1, FAAH2, THRAP3, NEU4, LPCAT3, CA4, GLTP, PLA2G1B, ACBD5, CPNE6, PRKD1, MVD
Column: TCA-16-e70020-s012.xlsx-Sheet1-Unnamed_42

Genes (18): PNPLA3, NEU1, CSNK2A1, CPT1C, HSD17B1, ADH1C, CERS5, GALC, ADPRM, SPTSSB, ACSL4, FASN, ALOX12, GPX1, STS, BCHE, CPT1A, CYP2C19
Column: TCA-16-e70020-s012.xlsx-Sheet1-Unnamed_43

Genes (17): TBXAS1, UGT2A1, GPD2, ELOVL6, CDIPT, ESYT1, DPEP2, ADH7, CYP4A22, PLPP1, SGMS1, CPT1A, ABCC3, PCK1, ARSH, CDS2, PCK2
Column: TCA-16-e70020-s012.xlsx-Sheet1-Unnamed_44

Genes (17): PTGES3, FABP4, DGKQ, ACAA1, SC5D, HEXA, GPX4, ARSG, CERS1, PLPP2, LPIN2, DHCR7, RELA, PLA2G4A, PTS, GPX2, SRD5A2
Column: TCA-16-e70020-s012.xlsx-Sheet1-Unnamed_45

Genes (16): GPX3, MAOA, SEC24C, OSBP, CPTP, PLPP2, CPT1C, CYP4F11, ARSF, STK11, GNPAT, LTA4H, AGPAT1, CDS2, SRD5A1, BMX
Column: TCA-16-e70020-s012.xlsx-Sheet1-Unnamed_46

Genes (15): CERS2, DGKB, PLA2G2D, GPX4, AGPAT2, MTMR8, DGAT2, FABP2, MVK, PPARA, CYP4F22, CHD9, ACAD10, CYP3A43, HAO2
Column: TCA-16-e70020-s012.xlsx-Sheet1-Unnamed_47

Genes (14): TBL1XR1, GPAM, GPX2, SPHK2, TRAF2, DEGS1, CYP7B1, CYP4F3, HSD17B7, PPARD, CEL, DGKG, PCK1, CYP27B1
Column: TCA-16-e70020-s012.xlsx-Sheet1-Unnamed_48

Genes (15): SP1, ALOXE3, PLPP3, MCEE, PLBD1, SUMF1, GPAT2, MED29, ACOT13, PCYT1B, SCP2, PRKAB2, PLA2G4E, VDR, UGT1A9
Column: TCA-16-e70020-s012.xlsx-Sheet1-Unnamed_49

Genes (15): LIPF, RXRA, DGKA, ALOX12B, LTC4S, AKR1D1, GDPD3, LPGAT1, SLCO1B3, ACAT2, EHHADH, UGCG, PPARA, AHRR, PRKAB1
Column: TCA-16-e70020-s012.xlsx-Sheet1-Unnamed_50

Genes (14): HSD17B12, PRKAA2, MTMR1, VAC14, CERS3, PCCB, INSIG1, AUH, DGKI, ALOX15B, PLA2G12A, GGT6, AQP7, HMGCS1
Column: TCA-16-e70020-s012.xlsx-Sheet1-Unnamed_51

Genes (14): SAMD8, HMGCR, GGT7, PLA2G15, UGT2B10, ACADL, PRKAA1, PLIN1, PHOSPHO1, MBOAT7, PPARA, HPGD, CYP8B1, CTSA
Column: TCA-16-e70020-s012.xlsx-Sheet1-Unnamed_52

Genes (14): ARSL, UGT2B7, MTF1, GGT5, PECR, CDIPT, GPCPD1, CYP4F2, SEC24A, SOCS3, LCLAT1, FAR2, FH, CYP4A22
Column: TCA-16-e70020-s012.xlsx-Sheet1-Unnamed_53

Genes (13): FABP3, PLAAT1, SCAP, UGT2B4, TRADD, HMGCS2, CYP4F8, NCOA6, SCP2, ME1, ESYT3, HPGDS, MTMR9
Column: TCA-16-e70020-s012.xlsx-Sheet1-Unnamed_54

Genes (14): NEU3, POMC, PLD3, SREBF2, CYP4F3, NFYC, ALAD, GPAT3, FABP5, MECR, ACSL5, PLA2G5, PLA2G2C, UGT2B17
Column: TCA-16-e70020-s012.xlsx-Sheet1-Unnamed_55

Genes (14): ELOVL1, ACACA, FABP6, CYP4A11, UGT2B15, PTGDS, PLD2, DHCR24, GPD1, PLA2G4A, PLPP3, GNPAT, PLA2G4C, ADIPOQ
Column: TCA-16-e70020-s012.xlsx-Sheet1-Unnamed_56

Genes (12): PLEKHA4, G6PC2, HAO2, ACO2, FABP7, SGPP2, PLA2G2D, IDI1, LPCAT4, SCP2, SLC44A2, AKR1C3
Column: TCA-16-e70020-s012.xlsx-Sheet1-Unnamed_57

Genes (12): PLPP1, AWAT1, LPIN3, PLA2G4E, PIK3R2, ACSL5, ACADM, GLB1L, HSD11B1, PLA2G12A, CBR1, IRS2
Column: TCA-16-e70020-s012.xlsx-Sheet1-Unnamed_58

Genes (12): OSBPL9, FAAH, TBXAS1, ACSL4, GRHPR, PPM1L, PEMT, ACSL1, GPAT4, ADIPOQ, LTC4S, PIK3CG
Column: TCA-16-e70020-s012.xlsx-Sheet1-Unnamed_59

Genes (11): SLC27A6, GPAM, PLAAT4, PLEKHA8, ELOVL4, CHKA, SGMS2, AGRP, ACOT2, GPX1, RORA
Column: TCA-16-e70020-s012.xlsx-Sheet1-Unnamed_60

Genes (10): ARSK, PLAAT2, HMGCS2, ACOT2, ACAT2, PLPP1, PRKAG1, PIP5K1B, G0S2, PLA2G10
Column: TCA-16-e70020-s012.xlsx-Sheet1-Unnamed_61

Genes (10): ELOVL3, PLEKHA1, CEPT1, NFYB, EHHADH, PLPP2, SLC44A1, MDH2, G6PC1, SPTSSA
Column: TCA-16-e70020-s012.xlsx-Sheet1-Unnamed_62

Genes (10): LPIN1, LYPLA2, HSP90AA1, MTMR4, UBC, AKR1D1, EPHX2, IRS1, SGPL1, GBA2
Column: TCA-16-e70020-s012.xlsx-Sheet1-Unnamed_63

Genes (10): PPARG, SMPD1, BCKDHB, ACADS, CAMKK1, INPP4B, PLA2G2C, PNPLA8, PTGIS, CHAT
Column: TCA-16-e70020-s012.xlsx-Sheet1-Unnamed_64

Genes (10): CSNK2A2, SLC44A5, CAMKK2, ACOT9, PTPMT1, PPARD, UROS, SLC10A2, ACER1, AGPAT1
Column: TCA-16-e70020-s012.xlsx-Sheet1-Unnamed_65

Genes (10): ACSL3, PITPNM1, SELENOI, OSBPL3, ACSL1, DEGS2, INSIG2, YWHAH, PLA2G2D, IRS4
Column: TCA-16-e70020-s012.xlsx-Sheet1-Unnamed_66

Genes (10): SCD5, HADHB, CHKA, MED1, PTGIS, LDHA, B3GALNT1, LPCAT2, PRKACA, ACSL3
Column: TCA-16-e70020-s012.xlsx-Sheet1-Unnamed_67

Genes (10): ACSL4, CRYZ, CHPT1, GPAT3, ALDH3A2, GLB1, SRD5A3, MCEE, ACOX1, PLA2G12A
Column: TCA-16-e70020-s012.xlsx-Sheet1-Unnamed_68

Genes (9): ORMDL3, ACSL3, ETNK1, SREBF1, LPCAT3, HELZ2, ECHS1, RDH16, AGPAT2
Column: TCA-16-e70020-s012.xlsx-Sheet1-Unnamed_69

Genes (9): CERS6, FIG4, ACSL4, INMT, ACADVL, PLD1, ACSBG2, PCTP, OSBPL2
Column: TCA-16-e70020-s012.xlsx-Sheet1-Unnamed_70

Genes (7): SPTLC3, ABCB11, BCHE, SLC44A3, UGDH, HSD17B3, CHKB
Column: TCA-16-e70020-s012.xlsx-Sheet1-Unnamed_71

Genes (8): PTGS2, GSTZ1, PPT1, MBOAT2, UGT8, PISD, PIKFYVE, STARD3
Column: TCA-16-e70020-s012.xlsx-Sheet1-Unnamed_72

Genes (8): PLD2, HSD17B7, IDH3B, MGLL, ETNK2, HACL1, GPD2, SPHK1
Column: TCA-16-e70020-s012.xlsx-Sheet1-Unnamed_73

Genes (8): HACD3, PLEKHA3, MDH1, ACER2, PCYT1B, RAN, ACLY, OSBPL10
Column: TCA-16-e70020-s012.xlsx-Sheet1-Unnamed_74

Genes (8): GPAT2, GBA1, ACAT1, PLA2G4A, CRAT, PRKAB2, PLA1A, HSD17B4
Column: TCA-16-e70020-s012.xlsx-Sheet1-Unnamed_75

Genes (8): PLD1, AWAT2, SLCO1B1, GNPAT, ETFDH, ALOX5AP, ARSJ, LCAT
Column: TCA-16-e70020-s012.xlsx-Sheet1-Unnamed_76

Genes (8): CRLS1, MORC2, MIGA2, PLA2G2D, CD36, CGA, ENPP7, ACACB
Column: TCA-16-e70020-s012.xlsx-Sheet1-Unnamed_77

Genes (8): PIK3R3, ECI2, CYP27A1, GPD2, HSD17B4, ARSI, ACER3, GPD1L
Column: TCA-16-e70020-s012.xlsx-Sheet1-Unnamed_78

Genes (7): PIK3C3, CYP2J2, BAAT, RAB14, SDHD, PLA2R1, PRKD1
Column: TCA-16-e70020-s012.xlsx-Sheet1-Unnamed_79

Genes (7): TGS1, ACSL5, LPCAT1, GPAM, FADS2, SYNJ2, ASAH2
Column: TCA-16-e70020-s012.xlsx-Sheet1-Unnamed_80

Genes (7): OSBPL6, FDX1, SPTSSB, AGPAT5, HADHB, PLBD1, HSDL2
Column: TCA-16-e70020-s012.xlsx-Sheet1-Unnamed_81

Genes (7): HMGCS1, PTDSS1, PIK3CA, CYP1B1, CYP19A1, LIPE, GM2A
Column: TCA-16-e70020-s012.xlsx-Sheet1-Unnamed_82

Genes (7): SDHC, FDFT1, CYP2C9, PSAP, ABHD3, OCRL, CH25H
Column: TCA-16-e70020-s012.xlsx-Sheet1-Unnamed_83

Genes (7): CD1D, LPGAT1, SGMS1, GPAT4, SEC24B, CYP2C8, LRP2
Column: TCA-16-e70020-s012.xlsx-Sheet1-Unnamed_84

Genes (7): AACS, NEU4, PLA2G2F, SLC27A2, PLA2G12A, HADH, GCDH
Column: TCA-16-e70020-s012.xlsx-Sheet1-Unnamed_85

Genes (7): MBOAT7, NEU1, NCOA2, PLA2G4D, GPD2, SMARCD3, PTGR2
Column: TCA-16-e70020-s012.xlsx-Sheet1-Unnamed_86

Genes (7): SLC27A2, GPCPD1, ARSH, ALDH3A1, OXCT1, AGPAT3, CYP11A1
Column: TCA-16-e70020-s012.xlsx-Sheet1-Unnamed_87

Genes (7): CYP1A1, MBTPS1, PLAAT1, HEXA, PCYT1A, SLC27A5, SLC22A5
Column: TCA-16-e70020-s012.xlsx-Sheet1-Unnamed_88

Genes (7): PDHB, CERS1, ACP6, CYP1A2, OSBPL1A, PLA2G5, STARD7
Column: TCA-16-e70020-s012.xlsx-Sheet1-Unnamed_89

Genes (6): CARM1, TDO2, PLD2, ALPI, CPTP, SLCO1A2
Column: TCA-16-e70020-s012.xlsx-Sheet1-Unnamed_90

Genes (6): DPEP3, FASN, NCOA1, LBR, CDS1, SLC44A2
Column: TCA-16-e70020-s012.xlsx-Sheet1-Unnamed_91

Genes (6): GC, PLB1, PNPLA7, HADHA, NBN, PCTP
Column: TCA-16-e70020-s012.xlsx-Sheet1-Unnamed_92

Genes (6): PSME1, SRD5A1, INPP5K, LIPH, AKR1B1, CYP4B1
Column: TCA-16-e70020-s012.xlsx-Sheet1-Unnamed_93

Genes (6): PPARA, CPNE3, LPIN3, ETNPPL, SLC27A3, CYP39A1
Column: TCA-16-e70020-s012.xlsx-Sheet1-Unnamed_94

Genes (6): DDHD2, EBP, NCAPH2, TPTE2, SCD5, PLD4
Column: TCA-16-e70020-s012.xlsx-Sheet1-Unnamed_95

Genes (6): GPD1, CBR4, BPHL, HSD17B2, PEMT, NSDHL
Column: TCA-16-e70020-s012.xlsx-Sheet1-Unnamed_96

Genes (6): MMUT, PLAAT5, ACOX3, ODC1, PIK3C2B, STAR
Column: TCA-16-e70020-s012.xlsx-Sheet1-Unnamed_97

Genes (6): PTGES2, IDI2, CA6, MTMR2, MFSD2A, PLAAT4
Column: TCA-16-e70020-s012.xlsx-Sheet1-Unnamed_98

Genes (6): HSD17B14, DLD, CYP17A1, PLA2G4F, PLAAT2, PTGES
Column: TCA-16-e70020-s012.xlsx-Sheet1-Unnamed_99

Genes (5): SBF2, AGPAT2, ACHE, HSD17B12, HCCS
Column: TCA-16-e70020-s012.xlsx-Sheet1-Unnamed_100

Genes (6): TM7SF2, CEPT1, PLA2G1B, PGS1, FADS1, EPHX1
Column: TCA-16-e70020-s012.xlsx-Sheet1-Unnamed_101

Genes (6): SEC24D, ARF3, DLST, LPCAT2, MBOAT1, THRSP
Column: TCA-16-e70020-s012.xlsx-Sheet1-Unnamed_102

Genes (6): MMAA, LCLAT1, AKR1C2, CRLS1, LPIN1, FMO1
Column: TCA-16-e70020-s012.xlsx-Sheet1-Unnamed_103

Genes (6): AOC3, PHOSPHO1, SAR1B, SPTLC1, PNPLA8, ACSL1
Column: TCA-16-e70020-s012.xlsx-Sheet1-Unnamed_104

Genes (6): OLAH, SLC44A5, CERS4, PTDSS2, UROD, GGPS1
Column: TCA-16-e70020-s012.xlsx-Sheet1-Unnamed_105

Genes (6): LPCAT4, PITPNM2, LSS, CPT1A, ACOXL, SELENOI
Column: TCA-16-e70020-s012.xlsx-Sheet1-Unnamed_106

Genes (6): PLAAT3, KMT5A, CYP2U1, HADHB, OSBPL8, FDPS
Column: TCA-16-e70020-s012.xlsx-Sheet1-Unnamed_107

Genes (6): GPAT3, CYP11B1, PITPNM3, DBI, PNPLA2, UBE2L6
Column: TCA-16-e70020-s012.xlsx-Sheet1-Unnamed_108

Genes (6): CPT2, PTGS1, FDXR, PIK3C2G, MIF, CPNE7
Column: TCA-16-e70020-s012.xlsx-Sheet1-Unnamed_109

Genes (6): CRAT, PRXL2B, PLD6, PMVK, ETNK1, SUCLG2
Column: TCA-16-e70020-s012.xlsx-Sheet1-Unnamed_110

Genes (6): TMEM86B, CBR1, CPOX, ACOT7, MTMR6, ALB
Column: TCA-16-e70020-s012.xlsx-Sheet1-Unnamed_111

Genes (6): SCD, SMS, THEM4, PCTP, STARD4, MIGA1
Column: TCA-16-e70020-s012.xlsx-Sheet1-Unnamed_112

Genes (6): HSD3B7, PITPNB, PIK3R5, CBR3, MVD, ACOX1
Column: TCA-16-e70020-s012.xlsx-Sheet1-Unnamed_113

Genes (6): CYP7A1, SLC44A3, TECR, ALOX15, DGAT2L6, NTHL1
Column: TCA-16-e70020-s012.xlsx-Sheet1-Unnamed_114

Genes (6): CIDEA, CYP4A22, PI4KB, PLA2G6, ACOX2, MED15
Column: TCA-16-e70020-s012.xlsx-Sheet1-Unnamed_115

Genes (6): DGAT1, PIP5K1A, ACOT11, GGT5, FASN, IDI1
Column: TCA-16-e70020-s012.xlsx-Sheet1-Unnamed_116

Genes (6): GGT1, FABP6, PCYT2, ARF1, AADAT, PRKAA2
Column: TCA-16-e70020-s012.xlsx-Sheet1-Unnamed_117

Genes (6): SLC25A1, REEP6, GPAT2, ELOVL6, MBOAT2, MAPKAPK2
Column: TCA-16-e70020-s012.xlsx-Sheet1-Unnamed_118

Genes (6): HPGDS, STARD5, PLA2G3, ETNK2, PLA2G4E, HSPH1
Column: TCA-16-e70020-s012.xlsx-Sheet1-Unnamed_119

Genes (6): CYP7B1, CYP2D6, PLA2G2A, HPGD, APEX1, PLEKHA6
Column: TCA-16-e70020-s012.xlsx-Sheet1-Unnamed_120

Genes (6): ELOVL7, PLA2G2E, SBF1, DHCR7, RAB5A, NSDHL
Column: TCA-16-e70020-s012.xlsx-Sheet1-Unnamed_121

Genes (6): ADIPOR2, OSBPL10, CHKB, ACSL6, ARV1, LIPI
Column: TCA-16-e70020-s012.xlsx-Sheet1-Unnamed_122

Genes (6): MID1IP1, MCAT, STARD6, ACSL4, PLA1A, AGPAT1
Column: TCA-16-e70020-s012.xlsx-Sheet1-Unnamed_123

Genes (6): SLC44A4, ACSS1, HSD11B2, ARSA, FAAH2, PIK3R1
Column: TCA-16-e70020-s012.xlsx-Sheet1-Unnamed_124

Genes (6): ENO3, TSPO, TNFAIP8, SEC24C, CYP2C19, CSNK2B
Column: TCA-16-e70020-s012.xlsx-Sheet1-Unnamed_125

Genes (6): HACD1, CHD9, AWAT2, MTMR3, IDH3G, CPNE1
Column: TCA-16-e70020-s012.xlsx-Sheet1-Unnamed_126

Genes (6): MIGA2, ACSF2, PNPLA5, STARD10, TBL1XR1, LGALS1
Column: TCA-16-e70020-s012.xlsx-Sheet1-Unnamed_127

Genes (6): INPP5E, CYP11B2, PISD, PNPLA3, METAP1, DPEP2
Column: TCA-16-e70020-s012.xlsx-Sheet1-Unnamed_128

Genes (6): MTMR12, SLC25A17, ALDOA, CYP8B1, PLA2G4B, ACAA2
Column: TCA-16-e70020-s012.xlsx-Sheet1-Unnamed_129

Genes (5): ACSM3, GPX4, PIP4K2A, EP300, SP1
Column: TCA-16-e70020-s012.xlsx-Sheet1-Unnamed_130

Genes (5): CERK, GPD1L, CYP2R1, ECI1, LTC4S
Column: TCA-16-e70020-s012.xlsx-Sheet1-Unnamed_131

Genes (5): PLA2R1, D2HGDH, ABHD4, RXRA, ACOX2
Column: TCA-16-e70020-s012.xlsx-Sheet1-Unnamed_132

Genes (5): ADSL, DDHD1, INSIG1, LPCAT1, FASN
Column: TCA-16-e70020-s012.xlsx-Sheet1-Unnamed_133

Genes (5): GDPD1, ELOVL6, SUCLA2, PPARA, SPTLC2
Column: TCA-16-e70020-s012.xlsx-Sheet1-Unnamed_134

Genes (5): LGMN, SDHA, AKR1C1, CYP4F11, AGPAT5
Column: TCA-16-e70020-s012.xlsx-Sheet1-Unnamed_135

Genes (5): OSTC, MTF1, CPNE6, PTDSS1, ACOT12
Column: TCA-16-e70020-s012.xlsx-Sheet1-Unnamed_137

Genes (5): AKR1C3, GLUL, SEC23A, ACSM6, ABHD3
Column: TCA-16-e70020-s012.xlsx-Sheet1-Unnamed_138

Genes (5): CYP4A22, PCCA, TRIB3, HSD17B11, GDPD5
Column: TCA-16-e70020-s012.xlsx-Sheet1-Unnamed_139

Genes (5): GABARAPL1, AKR1C4, GPAT4, CSNK2A1, GPX2
Column: TCA-16-e70020-s012.xlsx-Sheet1-Unnamed_140

Genes (5): ACBD7, AQP7, PLA2G2F, NCOA6, CDS2
Column: TCA-16-e70020-s012.xlsx-Sheet1-Unnamed_141

Genes (5): SREBF2, SYNJ1, ACSF3, ACOT8, CYP1A1
Column: TCA-16-e70020-s012.xlsx-Sheet1-Unnamed_142

Paper: PMC11922676 (part 1 of 2)
